Paper: PMC9000999
Gene lists read by software from the paper's tables and supplementary files (Rummagene). Names were converted to human gene symbols, whatever the organism studied; row order is not kept.

Column: Table1.DOCX-0-ABCB1
Caption: Click here for additional data file
Genes (23): ARID1B, BCL2, CBL, CECR2, CTCF, CYP3A5, DNM2, EPOR, FGFR1, GNAS, IKZF1, KDM6A, MACF1, MYD88, NT5C2, PIGA, PTEN, RUNX1, SMC1A, SRGAP3, TERT, U2AF1, ZRSR2

Column: Table1.DOCX-0-ABCC3
Caption: Click here for additional data file
Genes (22): ASNS, BCL6, CEP72, CTLA4, DNMT3A, ERCC1, FLT3, GRIA1, IL7R, KDM6B, LRTM3, MAP2K1, NF1, NUDT15, PIK3R1, PPIA, PTPN11, SETBP1, SMC3, SRP72, TET2, UGT1A1

Column: Table1.DOCX-0-ABCG2
Caption: Click here for additional data file
Genes (22): ASXL1, BCOR, CCND3, CHD2, CTNNB1, DARS1, DOK5, ETNK1, FOXO1, GSTM1, IMPDH2, KIT, MED12, NFKBIE, NUMB, PLCG2, RIT1, SETD2, SOS1, SRSF2, TNF, UGT1A8

Column: Table1.DOCX-0-ABL1
Caption: Click here for additional data file
Genes (21): ASXL2, BCORL1, CD79A, CPA2, CUX1, DDX41, ETV6, GART, GSTP1, ITPA, KMT2A, MEF2B, NOTCH1, PAX5, PNPLA3, ROBO1, SF1, SOX11, STAG2, TNFAIP3, USH2A

Column: Table1.DOCX-0-ADSL
Caption: Click here for additional data file
Genes (21): ATM, BLM, CDA, CREBBP, CYP2B6, DHX15, EZH2, GATA1, HAX1, JAK1, KMT2C, MPL, NPM1, PCLO, PPM1D, ROBO3, SF3B1, SPI1, STAT3, TNFRSF14, USP7

Column: Table1.DOCX-0-AKT2
Caption: Click here for additional data file
Genes (21): ATRX, BMP7, CDKN1B, CRLF2, CYP2C19, DHX30, GATA2, ID3, JAK2, KMT2D, MSH6, NR3C1, PDGFRA, PRKDC, RPL10, SH2B3, SRCAP, STAT5B, TENT5C, TP53, VEGFC

Column: Table1.DOCX-0-ALK
Caption: Click here for additional data file
Genes (22): B2M, BRAF, CDKN2A, CSF3R, CYP2C8, DIS3, ELANE, FAT1, GATA3, IDH1, JAK3, KRAS, MTRR, NRAS, PDGFRB, PRPF8, RRM1, SLCO1A2, SRGAP1, STAT6, TPMT, WT1

Column: Table1.DOCX-0-ANKRD26
Caption: Click here for additional data file
Genes (21): BCL11B, CACNA1G, CEBPA, CSMD1, CYP3A4, DNAH2, EP300, FBXW7, GFI1, IDH2, KDM5C, MYC, NSD2, PHF6, PRPS1, RRM2, SLCO1B1, SRGAP2, TCF3, TRIM24, XRCC5
